Gene lists read by software from the paper's tables and supplementary files (Rummagene). Names were converted to human gene symbols, whatever the organism studied; row order is not kept.

Genes (8): LARP1B, GLG1, EPHX2, HECW1, MBNL3, VPS35L, COG2, MAT2B
Column: 41598_2022_Article_8867.nxml--Gene_symbol
Caption: the GEO database, and then we screened nine DECs in the initial stages. (Table **3**)  Comprehensive information of nine DECsMAT2BEPHX2RPPH1HECW1COG2C16orf62GLG1LARP1BMBNL3

Paper: PMC8943026
